Paper: PMC10186977 (part 1 of 3)
Source: Rummagene, which extracts columns of genes from supplementary tables. Genes are given as human symbols even where the study used another organism, and not in the table's order.

Column: mmc1.pdf-2-190; mmc9.pdf-160-190
Caption: on clinical laboratory biomarkers that were dysregulated in infections with the ancestral SARS-CoV-2 strain (**Figure S1**)  Document S1. Figures S1–S7
Genes (5): FGB PSMA1 PSMB1 RAP1B YWHAH

Column: mmc4.xlsx-DEPs_HD_vs_Omicron-Gene_Symbol; mmc4.xlsx-Cluster_information-Gene_Symbol
Caption: activation, signaling and aggregation, hemostasis, and complement and coagulation cascades (Figures 2C–2E and S2G–S2I; **Table S3**)  Table S3. The platelet proteomics analyses, related to Figure 3
Genes (407): A2M AAMDC ABCF2 ABHD11 ACTR1B ADD2 ADH5 ADO AFAP1 AGPAT3 AIF1 AK3 ALDH4A1 AMY1A ANK1 ANKFY1 ANXA1 ANXA2 APOA4 APOB APOC1 APOC2 APOC3 APOD APOE APOH APOOL APRT ARG1 ARPC1A ARPC2 ARPC4 ARRB1 ATG12 ATG5 ATP5MG ATXN10 BANF1 BCKDK BGN BMP6 BNC2 BNIP5 C19orf33 C1GALT1 C1QB C1QC C1R C2orf76 C3orf85 C4BPA C4BPB C8orf82 CA1 CA13 CA2 CALML5 CASP14 CASP6 CAVIN1 CCS CD151 CD36 CD55 CD63 CD99 CEPT1 CES1 CETP CHMP2A CIRBP CLDN5 CLIP1 CLN5 CLU CMC4 CMPK2 CMTM4 CMTM5 CNP COCH COL1A1 COLEC11 COMMD7 COX6B1 COX6C COXFA4 CPN2 CPS1 CREBZF CRNN CRP CRYL1 CRYM CTPS1 CXCR4 CYB5R4 CYCS DAP DBI DCK DCXR DDAH2 DDX60 DENND10 DKK2 DMAC2L DMKN DMWD DNAJB4 DNAJB6 DOK1 DSG1 DSP DTD1 DTX3L EIF2AK2 EIF2S2 EIF2S3 EIF4E2 ELANE EPB42 EPRS1 EPSTI1 FCN2 FCN3 FGA FGB FHL1 FIS1 FLG2 GADD45GIP1 GBP1 GBP2 GCN1 GOLM1 GPX3 GRHPR GSS GSTM1 GSTT2B GUSB GYG1 GYPA H1-3 H2AC20 H2BC18 HABP2 HADH HAUS4 HBB HBD HBG1 HCCS HDDC2 HLA-C HMGCL HP HTATIP2 IARS1 IDE IFI35 IFIT1 IFIT5 IGF1R ILK IMPA1 ISG15 ITGAV ITIH4 JAGN1 JCHAIN JOSD2 JUP KCNAB2 KRT1 KRT10 KRT13 KRT14 KRT16 KRT17 KRT2 KRT27 KRT3 KRT4 KRT5 KRT6A KRT6B KRT7 KRT72 KRT77 KRT78 KRT8 KRT80 KRT9 KRTDAP LAGE3 LBP LBR LDLRAP1 LGALS3BP LIMD2 LIMS1 LPA LPCAT1 LPL LSM1 LSM14A LYPLA1 LYZ MAP2K2 MAP4K4 MASP1 MASP2 MDH1 METAP2 METTL26 MICOS13 MINDY3 MOCS2 MPO MPST MRI1 MRPL14 MXRA7 NCCRP1 NDE1 NDUFA3 NDUFA6 NDUFB1 NDUFC1 NFU1 NGF NLRC5 NMI NMT1 NOTCH1 NT5C NTPCR NUBP2 NUP205 OAS2 OAS3 OGFR ORM1 ORM2 OSBP2 PAM16 PANK2 PARP12 PARP14 PARP9 PBLD PCBP1 PCBP2 PCLO PDCD10 PDGFA PDZK1IP1 PGAM5 PGLYRP2 PGM1 PGRMC2 PHB1 PHB2 PIGR PLG PLOD1 PLOD2 PLSCR1 PON1 PON3 POTEJ PPIB PPOX PPP1R3E PRDX2 PROS1 PRSS1 PRTFDC1 PSAP PSMB6 PSMB7 PSMG1 PTER RACK1 RARRES2 RBM3 RDH13 REPS1 RHAG RIGI RINL RMDN3 RNASET2 RNF213 RPAP3 RPL10 RPL10A RPL13 RPL17 RPL23A RPL3 RPL4 RPL7 RPS10 RPS14 RPS17 RPS19 RPS20 RPS25 RPS3 RPS4X RPS7 RPS8 RPS9 S100A4 S100A7 S100A8 S100A9 SAA1 SAMD9L SBSN SCARF1 SELENOS SEMA4D SEMA7A SEPTIN9 SERPINA1 SERPINA3 SERPINA5 SERPINE1 SERPINF2 SERPING1 SET SFN SH3GLB2 SHBG SIGMAR1 SKAP2 SLC1A5 SLC27A1 SLC2A1 SLC35A4 SLC44A2 SLC4A1 SLC7A1 SMAP1 SMDT1 SNTB1 SOD1 SORD SPN SPP2 SPTA1 SPTB STAT1 STAT2 TAP1 TAPBP TBC1D25 TCEA1 TCEAL4 TDP2 TG TGM1 TGM3 TIMM17B TM9SF2 TMA7 TMBIM1 TMED7 TMEM120A TMEM63A TMF1 TMOD1 TMSB4X TNK2 TNS1 TRAF7 TRAPPC3 TRAPPC6B TRIM21 TRIM25 TRPM4 TSG101 TUBA1B TUBB2A TUBB4A UBE2D2 UBE2G1 UBE2L6 UGP2 UQCRC2 UROD VPS37A WASF2 WDR13 WIPI1 XXYLT1 YBX1 YIPF3 ZC3HAV1L ZFPM1 ZG16B ZNF648 ZNRF2

Column: mmc4.xlsx-DEGs_Volcano_Acute_vs_PostAcute-Gene_Symbol
Caption: activation, signaling and aggregation, hemostasis, and complement and coagulation cascades (Figures 2C–2E and S2G–S2I; **Table S3**)  Table S3. The platelet proteomics analyses, related to Figure 3
Genes (1401): A2M AACS AAK1 AAMDC ABAT ABCB1 ABCD1 ABCF2 ABHD11 ABHD5 ABLIM1 ACAD9 ACAT2 ACO1 ACOT8 ACP2 ACSF2 ACSL1 ACTC1 ACTR1A ACTR1B ACY1 ACYP2 ADAMDEC1 ADAMTS13 ADAT2 ADD2 ADH4 ADH5 ADO ADPGK ADRA2A ADSS2 AFAP1 AFM AGK AGPAT3 AGRN AGT AGTRAP AHSG AIF1 AK1 AK3 AKAP13 AKAP9 AKR1B1 AKR7A2 ALAD ALB ALDH1B1 ALDH4A1 ALDH5A1 ALDH7A1 ALDOB ALOX12 ALS2CL AMY1A ANK1 ANKFY1 ANKRD13A ANKRD33B ANKRD49 ANP32B ANXA1 ANXA11 ANXA2 ANXA5 ANXA7 AP1G2 AP1S1 AP2A2 AP2B1 AP3M1 AP4B1 APAF1 APEH APIP APOA1 APOA4 APOB APOBR APOC1 APOC2 APOC3 APOD APOE APOH APOL1 APOO APOOL APPL2 APRT ARCN1 ARFIP1 ARG1 ARHGAP10 ARHGAP45 ARIH1 ARK2N ARL1 ARL3 ARMC8 ARMCX3 ARPC1A ARPC2 ARPC3 ARPC4 ARPC5 ARPP19 ARRB1 ARRB2 ARRDC1 ARSB ARSD ASAH1 ASAP1 ASCC2 ASMTL ATG12 ATG4B ATG5 ATOX1 ATP13A2 ATP2C1 ATP5F1A ATP5F1C ATP5MG ATP5PF ATP6AP1 ATP6V0C ATP6V0D1 ATP6V1E1 ATP6V1F ATP6V1G1 ATXN10 ATXN2 AVL9 AZGP1 B2M B3GALT6 BABAM2 BAG2 BANF1 BBC3 BCKDHA BCKDK BCL2L13 BCS1L BDH1 BDNF BET1L BGN BID BIN2 BLMH BLOC1S3 BLVRB BMP2K BMP6 BNC2 BNIP3L BNIP5 BOLA3 BPGM BRI3BP BRK1 C19orf25 C19orf33 C1GALT1 C1QA C1QB C1QC C1R C1S C1orf50 C2 C2orf76 C3 C3orf85 C4A C4BPA C4BPB C6 C6orf47 C7 C8A C8B C8G C8orf82 C9 CA1 CA13 CA2 CALCOCO1 CALML5 CAPN2 CAPNS1 CARHSP1 CARS1 CASP10 CASP14 CASP6 CASP7 CASP8 CAT CAVIN1 CBR3 CBR4 CCDC28A CCDC43 CCDC9B CCN2 CCNDBP1 CCS CD109 CD151 CD274 CD36 CD38 CD47 CD55 CD63 CD81 CD82 CD9 CD99 CD99L2 CDC16 CDC26 CDK2 CDK3 CDK6 CDKN2C CEP112 CEPT1 CES1 CETP CFB CFH CFHR1 CHML CHMP2A CHMP3 CHMP7 CHP1 CHST12 CHSY1 CIB1 CIRBP CISD1 CISD2 CLDN3 CLDN5 CLIP1 CLN5 CLTA CLTB CLU CLYBL CMC2 CMC4 CMIP CMPK2 CMTM4 CMTM5 CNDP1 CNN1 CNN2 CNOT7 CNP CNPY2 CNPY4 COA6 COASY COCH COL1A1 COL1A2 COL6A1 COL6A3 COLEC10 COLEC11 COLGALT1 COMMD1 COMMD10 COMMD7 COMMD8 COMMD9 COPS7B COPS8 COQ5 CORO1C COX5A COX5B COX6B1 COX6C COX7A2 COX7C COXFA4 CP CPEB4 CPN2 CPNE1 CPS1 CPVL CPXM1 CRACR2A CRBN CREBZF CREG1 CRK CRNN CRP CRTC2 CRYL1 CRYM CSNK1A1 CSTB CTBS CTDP1 CTDSPL CTPS1 CTSC CUTA CXCL12 CXCL5 CXCR4 CYB5B CYB5R4 CYBC1 CYCS CZIB D2HGDH DAP DARS1 DBI DCD DCK DCN DCTN1 DCTPP1 DCXR DDAH2 DDB1 DDI2 DDRGK1 DDT DDX19B DDX6 DDX60 DECR1 DECR2 DENND10 DENND4C DEPDC5 DGKH DHRS1 DHRS7 DICER1 DIPK2A DKK2 DLAT DLG4 DMAC2L DMKN DMWD DNAJB4 DNAJB6 DNAJC11 DNAJC16 DNAJC19 DNAJC7 DNASE1L1 DOK1 DOK2 DPEP2 DPP7 DPT DRAP1 DSC1 DSG1 DSP DTD1 DTX3L DYNC1I2 DYNLL2 DYNLRB1 DYRK1A ECM1 EEF2 EFEMP1 EIF1AX EIF2AK2 EIF2B4 EIF2S2 EIF2S3 EIF3A EIF3C EIF3M EIF4E2 EIF4ENIF1 EIF5B EIF6 ELANE ELMO1 ELP1 ELP3 ELP6 EMC8 ENO2 ENOSF1 ENPP4 EPB41 EPB42 EPDR1 EPPK1 EPRS1 EPS15L1 EPSTI1 ERAP2 ERGIC2 EVL EXOSC6 F2 F2RL3 FABP5 FADD FAH FAM162A FAM3C FAM89B FAM91A1 FARSA FARSB FAS FASN FBLN1 FBLN5 FBXO4 FCHO2 FCN1 FCN2 FCN3 FDXR FERMT1 FERMT2 FERRY3 FES FGA FGB FGG FGR FHIT FHL1 FHL3 FIBP FIS1 FKBP5 FLG2 FLI1 FLII FN1 FN3K FNTA FNTB FOXO3 FSCN1 FUBP3 FUCA1 FUT8 FXR2 G6PD GABARAPL2 GADD45GIP1 GALC GALK2 GALNT12 GALNT4 GAMT GBP1 GBP2 GBP7 GC GCLC GCN1 GCSAML GET1 GET4 GFAP GFOD1 GFPT1 GGA1 GGACT GGCT GHITM GHRL GLG1 GLIPR2 GLMN GLO1 GLRX GLRX5 GLUD1 GNAI1 GNB5 GNG5 GOLM1 GOLPH3 GOLPH3L GP1BB GP5 GP6 GP9 GPCPD1 GPD1L GPD2 GPSM3 GPX1 GPX3 GPX4 GRHPR GRK3 GRK6 GRPEL1 GRTP1 GSN GSPT2 GSS GSTM1 GSTM2 GSTO1 GSTP1 GSTT2B GTPBP1 GUCY1B1 GUSB GYG1 GYPA H1-3 H2AC20 H2BC18 HABP2 HABP4 HADH HADHA HAUS4 HAUS7 HBB HBD HBG1 HBG2 HCCS HDAC5 HDAC6 HDDC2 HDHD2 HDHD5 HDLBP HEBP1 HECTD3 HEXA HIBADH HIBCH HINT3 HLA-A HLA-B HLA-C HLA-DRA HM13 HMBS HMGCL HNRNPA1 HNRNPA1L2 HNRNPA2B1 HNRNPU HOMER2 HOOK3 HP HPCAL1 HPR HPX HRG HSPA1B HSPB1 HSPB6 HTATIP2 HTRA2 IARS1 IARS2 ICAM2 IDE IDH2 IDH3B IFI35 IFIT1 IFIT3 IFIT5 IGF1R IL17RA IL21R IL6ST ILK IMPA1 INPP5K IPO13 IPO4 IPO5 IPO7 ISG15 ISOC1 ISYNA1 ITGA2 ITGA2B ITGAV ITIH1 ITIH2 ITIH4 ITM2B ITPA ITPRID2 JAGN1 JAK3 JCHAIN JOSD2 JUP KARS1 KATNB1 KAZN KCMF1 KCNAB2 KCNK6 KIDINS220 KIF2A KIFBP KIFC3 KLKB1 KRAS KRT1 KRT10 KRT13 KRT14 KRT16 KRT17 KRT18 KRT2 KRT27 KRT3 KRT4 KRT5 KRT6A KRT6B KRT7 KRT72 KRT77 KRT78 KRT8 KRT80 KRT9 KRTDAP KSR1 LACTB LAGE3 LAMP1 LAMP2 LAMTOR3 LAP3 LARS1 LARS2 LAT LBP LBR LCMT1 LCN1 LDHA LDLRAP1 LGALS1 LGALS3BP LGALSL LHFPL2 LHPP LIMD2 LIMS1 LIPA LMAN2L LMNA LNPEP LONP1 LOXL3 LPA LPCAT1 LPGAT1 LPL LRPPRC LRRC32 LRRC75A LRRC8A LRRFIP2 LSM1 LSM12 LSM14A LSM8 LSR LTN1 LUM LURAP1L LYPLA1 LYZ LZTR1 MAN1A1 MAN1A2 MAN2A1 MAN2A2 MAOB MAP2K1 MAP2K2 MAP2K6 MAP3K4 MAP3K5 MAP3K6 MAP4K4 MAP7D3 MAPK9 MAPKAP1 MARK3 MARS1 MASP1 MASP2 MASTL MAT2A MDH1 MDH2 ME1 MEMO1 METAP1 METAP2 METTL18 METTL26 MFF MGAT1 MGAT2 MGAT5 MGMT MGP MGST3 MICAL1 MICOS13 MIEF1 MIEN1 MINDY2 MINDY3 MIOS MIPEP MITD1 MMS19 MOCS2 MON1B MOSPD2 MOV10 MPDU1 MPO MPRIP MPST MRI1 MRPL11 MRPL13 MRPL14 MRPL19 MRPL2 MRPL21 MRPL28 MRPL44 MRPL49 MRPS22 MRPS27 MRRF MSN MT-ATP6 MTCH2 MTDH MTFR1L MTHFR MTMR14 MTMR6 MTPN MTX1 MTX2 MX1 MXRA7 MYH11 MYH14 MYL12B MYL4 MYL9 MYO1D MYO1E MYO1F MZT2B NAA30 NAA50 NAA80 NAGK NAP1L5 NARS1 NBR1 NCCRP1 NCSTN NDE1 NDRG3 NDUFA3 NDUFA5 NDUFA6 NDUFA7 NDUFAF4 NDUFB1 NDUFB4 NDUFB6 NDUFC1 NDUFS2 NDUFS7 NDUFV1 NDUFV3 NECTIN1 NEDD8 NFATC1 NFKBIB NFU1 NGF NGLY1 NHEJ1 NHERF1 NIBAN2 NIF3L1 NIT1 NME2 NMI NMNAT3 NMT1 NOAZFP NOTCH1 NPHP1 NPM1 NQO2 NRDC NT5C NT5C3A NT5DC1 NT5DC3 NTPCR NUBP1 NUBP2 NUCB1 NUDCD1 NUDT18 NUMB NUP205 NUP214 NUP62 NUP93 OAS2 OAS3 ODAD2 OGFR OGT ORM1 ORM2 OSBP2 OTUD6B OXA1L PAAF1 PALM2AKAP2 PAM16 PAN2 PANK2 PANX1 PAPSS2 PARG PARP10 PARP12 PARP14 PARP9 PARVG PATL1 PCBP1 PCBP2 PCCB PCK2 PCLO PCOLCE PCSK6 PDCD10 PDCD2L PDGFA PDHB PDIA6 PDK1 PDP1 PDXDC1 PDZK1IP1 PET100 PFKP PGAM5 PGGT1B PGLYRP2 PGM1 PGM3 PGRMC1 PGRMC2 PHACTR4 PHB1 PHB2 PHKB PHYKPL PI4K2A PIGBOS1 PIGR PIK3C2A PIKFYVE PIN4 PIP4K2A PIP4P1 PITPNA PLA2G15 PLEKHF2 PLEKHO1 PLG PLOD1 PLOD2 PLOD3 PLSCR1 PLXNA3 PMM2 PNKD PNP PNPLA8 PNPT1 POFUT1 POGLUT1 POLDIP2 PON1 PON3 POTEJ PPFIBP1 PPIB PPIF PPOX PPP1R3E PPP2R5A PPP2R5B PPP4R1 PPT1 PPTC7 PRDX2 PREP PRKAG1 PRKAG2 PRKCSH PRKD2 PRKX PRNP PROS1 PRPS2 PRSS1 PRTFDC1 PRUNE2 PRXL2B PSAP PSMB10 PSMB5 PSMB6 PSMB7 PSMB9 PSMD13 PSMD5 PSMD8 PSME1 PSME2 PSMF1 PSMG1 PSMG3 PTBP1 PTBP3 PTCD3 PTER PTGR1 PTMA PTMS PTP4A1 PTPN6 PTPRF PTRH2 PVALB PYCR2 PZP QARS1 QSOX1 RAB11FIP3 RAB20 RAB31 RAB3D RAB3GAP1 RAB5B RABGEF1 RABGGTB RABL6 RAC3 RACK1 RADIL RALGAPA1 RANBP1 RANBP3 RAP1A RAP2B RARRES2 RBM3 RBM4B RDH11 RDH13 RDH14 REEP5 RELN REPS1 RFLNB RGCC RGL2 RHAG RHEB RHOT1 RHOT2 RIC8A RICTOR RIGI RIMOC1 RIN3 RINL RIPOR2 RIT1 RMDN2 RMDN3 RMND5A RNASET2 RNF123 RNF126 RNF170 RNF213 RNF31 RPA1 RPAP3 RPH3AL RPIA RPL10A RPL12 RPL13 RPL17 RPL23A RPL3 RPL4 RPL7 RPLP1 RPLP2 RPS10 RPS14 RPS15A RPS17 RPS18 RPS19 RPS2 RPS20 RPS25 RPS28 RPS3 RPS4X RPS7 RPS8 RPS9 RPSA RPTOR RTCA RUFY2 RUVBL1 RWDD1 RWDD4 S100A16 S100A4 S100A7 S100A8 S100A9 SAA1 SAMD9 SAMD9L SAMM50 SARS2 SBSN SCAMP2 SCAMP3 SCARF1 SCOC SDC4 SDF4 SDHC SEC23A SEC24A SEC31A SEC61B SEC62 SEC63 SEL1L SELENBP1 SELENOF SELENOP SELENOS SEMA4B SEMA4D SEMA7A SEPSECS SEPTIN7 SEPTIN9 SERBP1 SERGEF SERINC3 SERPINA1 SERPINA3 SERPINA5 SERPINA6 SERPINB1 SERPINB3 SERPINC1 SERPIND1 SERPINE1 SERPINE2 SERPINF1 SERPINF2 SERPING1 SET SFN SFXN2 SH3BGRL SH3BGRL2 SH3BP5L SH3GL1 SH3GLB2 SH3PXD2B SHARPIN SHBG SHMT1 SHTN1 SIGMAR1 SIRT5 SKAP2 SKIC8 SLC18A2 SLC1A5 SLC25A11 SLC25A12 SLC25A13 SLC25A20 SLC25A6 SLC27A1 SLC2A1 SLC30A9 SLC35A4 SLC35B2 SLC35D3 SLC38A12 SLC44A1 SLC44A2 SLC4A1 SLC6A4 SLC7A1 SLIRP SMAP1 SMAP2 SMC3 SMDT1 SMIM1 SMYD3 SND1 SNRPD2 SNRPF SNTB1 SNX1 SNX24 SNX27 SNX5 SOD1 SORD SORT1 SPAST SPCS1 SPG7 SPHK1 SPINT2 SPN SPP2 SPRYD7 SPTA1 SPTAN1 SPTB SPTLC1 SPTLC2 SRA1 SRGAP2 SRGN SRM SRP68 SSH3 ST3GAL6 ST6GAL1 STAT1 STAT2 STAT3 STAT5A STBD1 STING1 STK25 STUM STXBP2 SUCLA2 SUCLG2 SUCNR1 SULT1A1 SUMF2 SUMO2 SUPV3L1 SURF4 SUSD1 SUSD3 SVIL SVIP SYNJ1 SYNM SYPL1 SZRD1 TAP1 TAP2 TAPBP TBC1D25 TBCK TCEA1 TCEAL3 TCEAL4 TCP11L1 TDP2 TDRD7 TECPR2 TES TESC TF TFAM TFCP2 TFPI TFRC TGFBI TGM1 TGM3 THEM4 TIAL1 TIMM10 TIMM17B TIMM8B TIMM9 TIMP2 TKFC TLK2 TLN1 TM9SF1 TM9SF2 TMA7 TMBIM1 TMCC2 TMED10 TMED7 TMEM109 TMEM120A TMEM126A TMEM164 TMEM165 TMEM263 TMEM40 TMEM63A TMEM87A TMF1 TMLHE TMOD1 TMSB4X TNIP2 TNK2 TNPO1 TNPO2 TNPO3 TNS1 TOM1 TOM1L2 TPD52L2 TPM2 TPM3 TPM4 TPMT TPP1 TPT1 TRABD TRAF6 TRAF7 TRAFD1 TRAM1 TRAPPC10 TRAPPC2B TRAPPC3 TRAPPC5 TRAPPC6B TRAPPC9 TRIM21 TRIM25 TRIM58 TRIP11 TRIP13 TRIP6 TRNT1 TRPM4 TSC2 TSFM TSG101 TSPAN15 TSPAN33 TSPAN9 TSPO TSSC4 TST TTC39B TTLL12 TTR TUBA1B TUBA4A TUBB TUBB1 TUBB2A TUBB4A TUBB4B TUBG1 TWSG1 TXN TXNDC5 TXNRD1 UAP1L1 UBA52 UBA7 UBE2A UBE2D2 UBE2D3 UBE2G1 UBE2K UBE2L3 UBE2L6 UBE2Q1 UBE2V1 UBL4A UBXN1 UFD1 UGP2 UQCC1 UQCC2 UQCRC1 UQCRC2 UQCRFS1 UQCRQ UROD USP11 USP12 USP14 USP24 VCAM1 VCL VCP VEGFC VIM VKORC1L1 VMAC VPS26C VPS35L VPS37A VPS9D1 VTN WASF2 WASF3 WASHC3 WASHC4 WDR13 WDR48 WDR91 WIPI1 XXYLT1 YBX1 YIPF3 YTHDF3 ZC3H15 ZC3H7A ZC3HAV1L ZDHHC2 ZFPM1 ZG16B ZNF648 ZNRF2

Column: mmc4.xlsx-DEGs_Volcano_Acute_vs_PostAcute-Label
Caption: activation, signaling and aggregation, hemostasis, and complement and coagulation cascades (Figures 2C–2E and S2G–S2I; **Table S3**)  Table S3. The platelet proteomics analyses, related to Figure 3
Genes (118): AAMDC ABCF2 AGPAT3 AIF1 AK3 ALDH4A1 ANKFY1 APOB APOE APOOL ATG12 ATXN10 B2M BCS1L C19orf33 C1R C4BPB CASP7 CD151 CD55 CD63 CD99 CFH CMC4 CMPK2 CMTM5 CNP COASY COX6C COXFA4 CPXM1 DKK2 DMKN DMWD DTX3L ELP6 EPSTI1 F2 FCN3 FGA FNTB GBP1 GBP2 GUSB HLA-C HNRNPA1 HRG IFI35 IFIT1 IFIT5 ISG15 ITIH4 LGALS3BP LIMS1 LPA LSM14A MAP4K4 MPO MRPL14 MTX2 MXRA7 NDUFA3 NDUFA6 NDUFB1 NGF NMI NMT1 NOTCH1 NUP205 OAS2 OAS3 PARP12 PARP14 PARP9 PDCD10 PDGFA PDZK1IP1 PGLYRP2 PGM1 PIGBOS1 PLG PLOD1 PLSCR1 PPIB PPOX PPP1R3E PRSS1 PRTFDC1 PSAP PTER RHAG RIGI RNF170 SAMD9L SDHC SERPINF2 SLC44A2 SMAP1 SMDT1 SNRPF STAT1 STAT2 TAP2 TAPBP TMBIM1 TMF1 TRAPPC3 TRAPPC6B TRIM21 TRIM25 TSG101 TUBB2A UBE2D2 UBE2L6 UQCC2 UROD WIPI1 ZC3HAV1L

Column: mmc5.xlsx-DEGs_Heatmap_HDvsOMvsWT-Gene_symbol
Caption: See also Figure S3 and Tables S3 and **S4**  Table S4. The platelet transcriptome analyses, related to Figure 3
Genes (810): ABHD4 ABHD5 ABI3 ABLIM1 ABLIM3 ABO ABTB1 ACOT7 ACRBP ACTB ACTR1A ADI1 ADIPOR2 ADRA2A ADRM1 AGBL5 AGPAT1 AHNAK AHSP AKIRIN2 AKR7A2 ALDOA ALKBH5 ALOX12 AMFR ANK1 ANKRD9 ANXA11 ANXA3 ANXA7 AP1B1 AP2M1 AP2S1 APH1A AQP10 ARAF ARF6 ARG2 ARHGAP45 ARHGDIB ARL2 ARL4C ARL8B ARMC7 ARPC1B ARPC4 ARRB1 ARSA ASAP2 ATF4 ATN1 ATOX1 ATP2A3 ATP5F1E ATP5ME ATP5MG ATP5MJ ATP5MK ATP5PF ATP6AP1 ATP6V1E1 ATP6V1F AUP1 BAD BAMBI BBC3 BBLN BCAP31 BCL2L1 BCL2L2 BCR BEX3 BIN2 BLTP3A BLZF1 BORCS6 BRD3 BSG BTBD2 BTBD6 BTG1 BUD31 C11orf68 C12orf57 C12orf76 C14orf119 C1orf198 C20orf96 C2orf68 CALCOCO1 CAPN1 CAPN2 CAPNS1 CAPZB CARD16 CARD19 CATSPER1 CAVIN1 CCDC85B CCDC88C CCND3 CCNG1 CCS CD151 CD47 CD63 CD69 CD79A CD82 CDC34 CDC37 CDC42BPB CDKN2AIP CDKN2D CDR2L CDS2 CEL CENPT CERS2 CETP CFL1 CFLAR CGRRF1 CHD1L CHD3 CHIC2 CHMP4B CHMP6 CHST8 CHTF8 CIB1 CLDN5 CLEC1B CLEC2L CLIC1 CLIP2 CLMN CLU CMC2 CMPK2 CMTM5 CNPPD1 CNPY3 COMMD7 COTL1 COX6A1 COX6B1 COX8A CPQ CPTP CRAT CREG1 CRYM CST3 CST7 CSTA CTDNEP1 CTNNAL1 CTNNBIP1 CTNS CTSA CTSD CTSW CTSZ CTTN CXCL3 CYB5D2 CYB5R1 CYB5R3 DAB2 DAP DBN1 DCLRE1A DCTN2 DEDD DEF6 DEPP1 DESI1 DIMT1 DIPK1B DLG4 DLST DMTN DNAJB2 DNAJC4 DNAJC9 DOK1 DPCD DPM2 DPM3 DRAP1 DTD1 DUSP1 DYTN E2F1 ECE1 EFHD2 EFNB1 EGFL7 EHD3 EIF1 EIF1B EIF2AK1 EIF2B2 ELF1 ELOB EMP3 ENO1 ENO2 EPB41 ERLN ESAM ETFA ETS1 EVA1B EXOC3L2 EXOSC4 EZR F11R FADD FAH FAM110A FAM229A FAM32A FAM50A FAXDC2 FBRS FBXW5 FCER1G FERMT3 FHL2 FHL3 FIS1 FKBP1C FKBP8 FLI1 FLII FLOT1 FOXJ2 FRMD3 FTH1 FTL FURIN FXYD5 FYN G0S2 G6PD GABRD GADD45A GADD45G GALNT10 GAPDH GAS2L1 GATA1 GDE1 GDI1 GIMAP6 GIPC3 GLA GLRX5 GMFG GMPR GNA15 GNAQ GNB5 GNG8 GNL1 GP9 GPI GPR108 GPX1 GPX4 GSN GSS GSTO1 GTF2B GTF3C6 GTPBP1 H1-10 H1-2 H2AC15 H2AC19 H2AC25 H2AC6 H2AC7 H2AC8 H2AJ H2AZ1 H2BC12L H2BC13 H2BC15 H3-3B H3C12 H3C4 H4C12 H4C4 H4C5 H4C8 HBA1 HBD HBG1 HBG2 HBQ1 HCFC1R1 HCST HDAC3 HDAC5 HEMGN HERC6 HHEX HIGD2A HK1 HLA-A HLA-B HLA-DRB1 HLA-F HMG20B HMGA1 HMOX1 HNRNPUL2 HOMER2 HPCAL1 HPSE HSDL1 HSPB1 HTATIP2 ICAM2 ID2 IFI27 IFI27L2 IFI6 IFITM1 IFITM2 IFITM3 IFNGR1 IFRD1 IGF2BP2 ILK ILRUN IMPA2 INAFM1 INAFM2 INF2 ING2 INKA1 INKA2 INPP5A INPPL1 IRS1 ISCU ITFG1 ITGA2B ITGB5 JARID2 JOSD1 JSRP1 JTB JUNB KCMF1 KCNA3 KCNK6 KCTD12 KIAA0513 KIAA2013 KIFAP3 KIFC3 KLF10 KLF16 KLF2 KLF9 KLHDC3 KLHDC8B LAMP1 LAMTOR1 LAMTOR2 LANCL3 LAPTM4B LCN2 LDLRAP1 LGALS12 LHFPL2 LHFPL6 LMBRD1 LMNA LRP10 LRRC59 LSM1 LTAP1 LXN LY6E LY6G6F LYL1 LZTS2 MAF1 MAFB MAFG MAGED2 MAN2A2 MAOB MAP1A MAP1LC3A MAP2K3 MAP4K2 MAPKAPK2 MAVS MCL1 MCM6 MEA1 METTL26 MGAT4B MICU1 MIF4GD MIGA2 MIMS2 MINDY1 MINK1 MLC1 MLEC MLLT11 MLXIP MMP1 MMP24OS MOB2 MOB3C MPC2 MPEG1 MPIG6B MPP1 MPST MRPL37 MRPL41 MRPS34 MSRB2 MT-CO3 MTFR1L MYBL2 MYCT1 MYEOV MYL12A MYL6 MYL9 MYZAP NAA38 NAP1L1 NAPA NCKIPSD NDRG3 NDUFA1 NDUFA2 NDUFA8 NDUFAF3 NDUFB10 NDUFB4 NDUFB9 NDUFS5 NENF NEXN NFE2 NHERF1 NICOL1 NID1 NINJ1 NME4 NMI NPRL3 NRBP1 NRDC NRGN NT5C2 NT5M NUCB1 NUDT3 NUTF2 OAZ1 OR2B6 ORAI1 ORAI2 ORMDL3 OSBP2 OSER1 OST4 OTUD5 P2RX1 P4HB PABPN1 PACS1 PAIP2 PARK7 PARVB PBX4 PCBP1 PCMT1 PCP2 PCSK6 PCYT1B PDAP1 PDGFA PDGFB PDIA3 PDK1 PDK3 PDLIM7 PECAM1 PEDS1 PEF1 PELI2 PEX39 PFDN2 PFN1 PGAP6 PIM1 PINK1 PIP4K2A PITHD1 PKIG PKM PLEKHF2 PLEKHO1 PLIN3 PMVK PNKD PNP PNRC2 POLR2E POLR2G POLR2J POLR2L PPDPF PPIB PPP1R12C PPP1R14A PPP3R1 PPP6R1 PRDX5 PREX1 PRKAR1B PRKCA PRKCB PRMT2 PRR7 PRSS50 PSAP PSMB8 PSMD13 PSME4 PTCRA PTGIR PTP4A2 PTPN18 PTPRA PTPRJ PYCR2 PYGL QSOX1 R3HDM4 RAB11B RAB13 RAB14 RAB1A RAB1B RAB27B RAB32 RAB33A RAB8A RAC1 RALY RAP1A RAP1B RASGRP2 RBBP6 RBM38 RENBP RETREG2 RHOBTB1 RHOC RHOF RILP RMC1 RNF10 RNF167 RNF181 RNF187 RNF208 RNF24 RNPEPL1 RPN2 RPS19BP1 RRAS RSAD2 RSPH9 RTN1 RTN2 RTN3 RUFY1 SAMD14 SASH3 SAT1 SCGB1C1 SCN1B SEC14L5 SELENON SELP SERF2 SERINC3 SERPINB6 SERPINB9 SERPINE1 SF3A2 SH3BGRL3 SH3BP5L SHARPIN SIAE SIAH2 SKP1 SLA2 SLBP SLC25A39 SLC35D2 SLC35D3 SLC38A12 SLC39A3 SLC44A2 SLC45A3 SLC50A1 SLC66A2 SLFN14 SMDT1 SMIM1 SMIM3 SMIM5 SMOX SMPD1 SMS SNAP29 SNCA SNPH SNW1 SNX9 SOX12 SPDYC SPHK1 SPINT2 SPOCD1 SPPL3 SPTB SQSTM1 SRC SRPRA SRSF2 SRSF3 SSBP3 SSR4 STIM1 STK10 STK17B STK24 STK40 STOM STON2 STRAP STRN4 STUB1 STX11 STX1A STXBP2 STXBP3 SUPT4H1 SVBP SWI5 SYTL4 SZRD1 TACC3 TADA3 TAF10 TAL1 TALDO1 TANGO2 TBC1D13 TBC1D20 TBCB TBPL1 TBXA2R TCEAL9 TCTA TECPR2 TERF2IP TGFB1 THAP11 THBS1 TIMP1 TIPE1 TLE5 TLR5 TMA7 TMBIM1 TMBIM6 TMED9 TMEM115 TMEM140 TMEM158 TMEM160 TMEM164 TMEM185A TMEM219 TMEM39B TMEM40 TMEM60 TMEM70 TMEM91 TNFAIP8 TNIP1 TNIP2 TNNC2 TOR4A TPI1 TPM1 TPM2 TPM4 TPP1 TPRG1L TPST2 TPT1 TRAPPC3L TREML1 TRIM58 TSC22D3 TSPAN13 TSPAN18 TSPAN2 TSPAN33 TSPAN9 TSPYL2 TSR3 TST TTYH3 TUBA1B TUBA1C TUBA4A TUBB4B TUBB6 TXNIP TXNL4A TXNL4B TZMP1 UBA7 UBAC1 UBAC2 UBALD2 UBB UBC UBE2F UBE2H UBE2M UBE2Q1 UBE2R2 UBL4A UBL5 UBXN11 UBXN6 UFD1 UIMC1 UNC13D UNC45A UQCR11 UQCRH UQCRHL USP22 USP39 UXS1 UXT VAMP8 VCF1 VEGFC VGLL4 VNN1 VPS26B VPS28 VPS37B VSIG2 VTI1B WASHC1 WBP1L WBP2 WDR1 WDR13 WDR83OS WIPI1 WRNIP1 WWC3 XPNPEP1 XYLT2 YBX3 YIF1B YIPF3 YPEL3 YWHAH ZC3HAV1L ZCCHC17 ZER1 ZFAND2A ZFAND2B ZFP36 ZFP36L2 ZNF22 ZNF358 ZNF428 ZNF524 ZNF672 ZNF768 ZYX

Column: mmc5.xlsx-DEGs_Volcano_OMvsWT-Label
Caption: See also Figure S3 and Tables S3 and **S4**  Table S4. The platelet transcriptome analyses, related to Figure 3
Genes (1572): AATF ABHD14B ABHD4 ABHD5 ABI3 ABLIM1 ABLIM3 ABO ABRACL ABT1 ABTB1 ACADM ACADVL ACAP1 ACAP2 ACBD3 ACCS ACOT7 ACSL4 ACTR2 ACTR3 ACYP2 ADAM9 ADCY3 ADI1 ADIPOR2 ADO ADPRS ADRM1 ADSS2 AFAP1L2 AGBL5 AGO4 AGPAT1 AGPS AHNAK AHSP AIDA AIF1 AK2 AKAP11 AKNA AKR1B1 AKR7A2 ALAD ALDOA ALOX12 ALOX5 AMFR ANGPT1 ANK1 ANKDD1B ANKRD45 ANKRD55 ANKRD9 ANP32E ANXA1 ANXA2 ANXA3 ANXA4 ANXA6 ANXA7 ANXA9 AP1B1 AP2S1 AP3M1 AP5B1 APBB1IP APCDD1 API5 APOBEC3A APOBEC3G APOL6 APPL1 APRT AQP10 ARAF ARCN1 ARF6 ARG2 ARHGAP15 ARHGAP30 ARHGDIB ARHGEF1 ARHGEF3 ARID1A ARL2 ARL4C ARL5A ARL6IP6 ARMC3 ARMC7 ARPC1B ARPC4 ARPC5L ARRB1 ARSA ASF1A ATF1 ATG3 ATG9A ATN1 ATOSB ATOX1 ATP1A1 ATP2A3 ATP5F1A ATP5F1D ATP5F1E ATP5MC3 ATP5ME ATP5MG ATP5MJ ATP5MK ATP5PD ATP5PF ATP6AP1 ATP6V1E1 ATP6V1F ATPAF1 AUP1 AVPR1A AZIN1 B2M B4GALT6 BABAM2 BACH1 BAD BAMBI BANK1 BASP1 BATF BAZ1B BBC3 BBLN BBOF1 BCAP31 BCAS2 BCL10 BCL2 BCL2A1 BCL2L1 BCR BEND2 BET1 BET1L BEX3 BHLHE40 BIRC6 BLOC1S2 BLTP3A BLVRA BLVRB BOD1L1 BORCS6 BPIFB3 BSG BST2 BTBD2 BTBD6 BUB3 BUD31 C11orf68 C12orf57 C16orf54 C19orf38 C1D C1QBP C1orf115 C1orf162 C1orf198 C2orf68 C3orf38 CA2 CAAP1 CADM2 CAMK1D CAPG CAPN2 CAPNS1 CAPZB CARD11 CARD16 CASP1 CAT CATSPER1 CAVIN1 CAVIN2 CBFB CBX1 CBX4 CCDC167 CCDC22 CCDC3 CCDC71 CCDC82 CCDC85B CCDC88C CCDC97 CCL4 CCM2 CCND3 CCS CCT3 CCT4 CCT6A CCT7 CD151 CD164 CD2 CD2AP CD300A CD300E CD37 CD3D CD3E CD48 CD52 CD53 CD63 CD74 CD79A CD82 CDA CDC26 CDC34 CDC37 CDC42BPB CDC42EP3 CDC5L CDC73 CDK17 CDK5RAP2 CDKL1 CDKN1B CDKN2AIP CDR2L CDS2 CDYL CEBPB CEL CENPB CENPT CERK CERS2 CETP CFL1 CFLAR CHD1L CHD3 CHMP2B CHMP6 CHST8 CHTF8 CIAO1 CIAO2A CIB1 CISD2 CKAP2 CLC CLEC11A CLEC12A CLEC1B CLEC2L CLIC3 CLIC4 CLINT1 CLMN CLNS1A CLPP CLTB CMC2 CMPK2 CMTM5 CNBP CNOT11 CNPPD1 CNPY3 COMMD6 COMMD8 COPB1 COPE COPS2 COPS8 COQ4 CORO1A COTL1 COX14 COX17 COX6A1 COX6B1 COX8A CPEB4 CPNE2 CPPED1 CPQ CPTP CRAT CREBBP CREG1 CRLF3 CRYM CST3 CST7 CSTA CSTB CSTF2T CTCF CTDNEP1 CTNS CTSA CTSD CTSS CTSW CTSZ CWC22 CX3CR1 CXCL3 CXCL5 CYB5R1 CYB5R3 CYBB CYC1 CYCS CYFIP2 CYRIB CYTH1 CYTH4 CYTIP CYYR1 DAP DARS1 DBI DBN1 DCAF6 DCAF7 DCK DCLRE1A DCTN2 DDRGK1 DDX18 DDX21 DDX3X DDX6 DDX60 DEDD DEF6 DEFA3 DEK DENND2D DENR DEPP1 DESI1 DGCR6L DGUOK DHX15 DIMT1 DIPK1B DLG4 DMTN DMWD DNAJA1 DNAJB2 DNAJC4 DNAJC9 DNAL4 DNPH1 DOCK2 DOK1 DPCD DPM2 DPM3 DPYD DRAM1 DUSP11 DUSP7 DYNC1H1 DYNLT3 DYTN E2F1 E2F4 ECHS1 EEF1A1 EEF1B2 EEF2 EFHC2 EFHD2 EFR3A EGFL7 EGLN1 EID1 EIF1 EIF1AX EIF2AK1 EIF2B1 EIF2B2 EIF2S3 EIF3A EIF3D EIF3E EIF3F EIF3H EIF3I EIF3L EIF3M EIF4B EIF4E ELF1 ELF4 ELOB ELOVL5 EMP3 ENKUR ENO2 EP300 EPAS1 EPRS1 ERLN ESAM ETS1 EVA1B EVI2B EVI5L EXOC2 EXOC3L2 EXOSC4 EZR F11R F8A1 FABP4 FADD FAH FAM107B FAM110A FAM199X FAM229A FAM32A FAM50A FAM53B FAR1 FAXDC2 FBH1 FBL FBP1 FBXL14 FBXL5 FBXO6 FCER1G FCGR2A FCGR3A FCMR FCN1 FDX1 FERMT3 FGL2 FGR FH FHL3 FIS1 FKBP1C FKBP8 FLOT1 FMNL1 FNBP1 FOSL1 FOXJ2 FOXN2 FRMD3 FTH1 FTL FUBP1 FUBP3 FUCA2 FUNDC2 FURIN FUS FXYD5 G0S2 G6PD GABARAPL1 GABPA GABRD GADD45GIP1 GALNT10 GALNT2 GAPDH GAS2L1 GASK1A GATA1 GBP1 GBP2 GBP4 GBP5 GCA GDI2 GGA2 GGTA1 GIMAP1 GIMAP2 GIMAP4 GIMAP6 GIMAP7 GIMAP8 GIPC3 GJB5 GLA GLIPR2 GLO1 GLRX GLRX3 GLRX5 GLS GLUD1 GMFG GMPR GNA15 GNB5 GNG2 GNG7 GNG8 GNL1 GP9 GPI GPKOW GPR108 GPR137 GPR18 GPR183 GPR55 GPR88 GPX1 GPX4 GRHL1 GRN GSN GSS GSTM4 GSTO1 GTF2A1 GTF3C5 GTF3C6 GZMM H1-10 H1-2 H1-5 H2AC15 H2AC19 H2AC25 H2AC7 H2AC8 H2AJ H2BC12L H2BC13 H2BC9 H4C4 H4C9 HAT1 HBA1 HBD HBG1 HBG2 HBQ1 HCFC1R1 HCK HCLS1 HCST HDAC3 HDIP1 HEMGN HERC6 HIF1A HIGD2A HIPK1 HK1 HK3 HLA-A HLA-B HLA-DPA1 HLA-DPB1 HLA-DRA HLA-DRB1 HLA-DRB5 HLA-F HMG20B HMGA1 HMGB1 HMGN4 HMOX1 HNRNPA0 HNRNPA1 HNRNPA3 HNRNPD HNRNPDL HNRNPM HNRNPR HNRNPU HNRNPUL2 HP1BP3 HPCAL1 HPF1 HPGD HPS6 HPSE HSBP1 HSD17B10 HSD17B11 HSD17B3 HSP90AB1 HSPA6 HSPA8 HSPA9 HSPB1 HSPD1 HTATIP2 HTATSF1 ICAM2 IDS IER5 IFI16 IFI27 IFI27L2 IFI35 IFI6 IFIH1 IFIT2 IFIT5 IFITM1 IFITM2 IFITM3 IKZF1 IL32 ILF2 ILK IMMP2L IMPA2 INAFM1 INAFM2 ING2 ING3 ING4 INKA1 INKA2 INPP5A INPP5D INPP5K INPPL1 INTS1 IPO11 IPO7 IQGAP1 IQSEC1 IRF2 IRF2BP1 IRF8 ISCU ITFG1 ITGA2B ITGB2 ITGB3BP JAK3 JCAD JSRP1 JTB KCNA3 KCNAB2 KCTD12 KCTD2 KCTD5 KDELR1 KDM1B KHDRBS1 KHSRP KIFAP3 KIFC3 KLF16 KLF2 KLF6 KLHDC8B KLHL9 KLRB1 KLRF1 KMT2D KRAS KRCC1 LAMP1 LAMTOR2 LANCL3 LAPTM4B LATS2 LBH LCK LCN2 LCP1 LDHA LEPR LGALS1 LGALS12 LGALS2 LHFPL2 LHFPL6 LIMD2 LIPH LITAF LMNA LMO4 LPP LPXN LRP10 LRRC25 LRRC59 LSM1 LSM14A LSM7 LSP1 LST1 LTA4H LTAP1 LTB LXN LY6E LY6G6F LY86 LY96 LYAR LYL1 LYPLA1 LYSMD3 LYZ LZTS2 MAF1 MAFB MAGED2 MAGEF1 MAGOHB MAN2A2 MAOB MAP1A MAP1LC3A MAP2K2 MAP3K1 MAP3K2 MAP3K7CL MAP4K2 MAPKAPK2 MARCKS MARCKSL1 MARK4 MAT2A MATK MAVS MBNL3 MCEMP1 MCL1 MCM6 MCUB ME2 MEA1 MEAF6 MED12L MED13L MED16 METTL22 METTL26 MEX3C MFAP1 MFAP3L MGAT4B MICU2 MIDN MIF4GD MIGA2 MIMS2 MINDY1 MKNK2 MLC1 MLEC MLH3 MLLT11 MLLT3 MLXIP MMP1 MMP24OS MNDA MOB2 MOB3A MORC3 MPC2 MPEG1 MPHOSPH8 MPIG6B MPL MPP1 MRFAP1L1 MRPL16 MRPL28 MRPL37 MRPL41 MRPL51 MRPS26 MRPS35 MSRB2 MT-ATP8 MT-CO1 MT-CO3 MT-CYB MT-ND1 MT-ND2 MT-ND4 MT-ND5 MTFR1L MTHFD2 MTMR6 MTPN MVP MYBL2 MYD88 MYEOV MYL12A MYL6 MYL9 MYO1F MYO1G MYOM1 MYZAP MZT1 MZT2A NAA38 NACA NADK NAMPT NAPA NARS1 NAXE NCF1 NCF2 NCKAP1L NCKIPSD NCOA2 NCOA5 NCOR2 NDRG3 NDUFA1 NDUFA12 NDUFA2 NDUFA3 NDUFA5 NDUFAB1 NDUFAF3 NDUFB9 NDUFS5 NEK7 NENF NFATC2IP NFE2 NFYB NHERF2 NHP2 NIBAN1 NICOL1 NID1 NINJ1 NKG7 NME4 NOA1 NOL7 NOMO1 NOP53 NPM1 NPRL3 NQO2 NRBF2 NRBP1 NRDC NRGN NSA2 NT5C2 NT5M NUB1 NUCB1 NUCLEOLIN NUDT3 NUDT4 NUS1 NUTF2 NXT2 OAS2 OAS3 OAZ1 OGDH OGFR OGFRL1 OPA1 OR2B6 ORAI1 ORAI2 ORAI3 OSBP OSBP2 OSBPL11 OSBPL8 OSER1 OSGIN2 OST4 OSTC OTUD5 OXA1L P2RX1 P2RY10 P2RY12 P4HB PABIR1 PABIR2 PABPC1 PABPN1 PACS1 PACS2 PAIP2 PAK2 PANK2 PANK3 PAQR7 PARD6A PARP1 PARP4 PARVB PBDC1 PBXIP1 PCBP1 PCBP2 PCMT1 PCMTD1 PCNA PCNP PCP2 PCSK1N PCYT1B PDCD6IP PDCD7 PDCL3 PDGFA PDIA3 PDK1 PDK3 PDLIM7 PDS5A PEBP1 PECAM1 PEDS1 PEF1 PELI1 PF4V1 PFN1 PGAP6 PHB2 PICALM PIH1D1 PIK3AP1 PIK3CD PIK3CG PINK1 PIP4K2A PJA2 PKIG PLAC8 PLAGL2 PLEKHF1 PLEKHJ1 PLEKHO1 PLIN3 PLPBP PLXNB3 PMVK PNKD PNN PNP PNRC2 POLE4 POLR2G POLR2J POLR2K POLR2L POP7 PPA1 PPDPF PPIB PPIL4 PPP1CC PPP1R12C PPP1R14A PPP1R14B PPP1R16B PPP1R2 PPP2R5C PPP3R1 PPTC7 PRAM1 PRDX1 PRDX3 PRDX5 PRELID3B PREP PREX1 PRIMPOL PRKAA1 PRKAR1B PRKX PRPF38A PRPF38B PRPF40A PRPF8 PRPS1 PRPS2 PRR13 PRR14 PRSS50 PSAP PSMC2 PSMD10 PSMD13 PSMD3 PSME2 PSME4 PTBP3 PTCRA PTEN PTGER2 PTGIR PTK2B PTP4A1 PTPA PTPN6 PTPRA PTPRC PURA PWP1 PXDC1 PXT1 PYCR2 PYGL QSOX1 R3HDM4 RAB13 RAB1B RAB27A RAB29 RAB32 RAB5C RAB8A RAB8B RAC1 RAC2 RACK1 RALY RAMP3 RAN RAP1B RAPGEF1 RASAL3 RASGRP2 RASSF2 RASSF3 RASSF5 RB1 RBL2 RBM15B RBM22 RBM3 RBM38 RBMX RBMXL1 RBP7 RCC2 RCHY1 RD3L RECQL RENBP RFTN1 RGP1 RGS14 RGS18 RGS19 RHOB RHOBTB1 RHOC RHOF RHOU RIMOC1 RIN3 RMC1 RNASE6 RNF10 RNF11 RNF138 RNF167 RNF181 RNF187 RNF2 RNF20 RNF208 RNF24 RNF6 RNPEPL1 ROGDI RP2 RPAP3 RPF1 RPIA RPL10 RPL10A RPL11 RPL12 RPL13 RPL13A RPL14 RPL18 RPL18A RPL19 RPL21 RPL22 RPL23 RPL23A RPL24 RPL27 RPL27A RPL28 RPL29 RPL3 RPL30 RPL31 RPL32 RPL34 RPL35 RPL36 RPL37 RPL37A RPL38 RPL39 RPL5 RPL6 RPL7 RPL7A RPL8 RPL9 RPLP0 RPLP1 RPLP2 RPN2 RPS11 RPS12 RPS13 RPS14 RPS15 RPS16 RPS18 RPS19 RPS19BP1 RPS2 RPS21 RPS24 RPS25 RPS26 RPS28 RPS3 RPS4X RPS5 RPS6 RPS6KA3 RPS7 RPS8 RPS9 RPSA RRAGA RRAS RRP7A RRP9 RRS1 RSAD2 RSL1D1 RSL24D1 RSPH9 RTCA RTCB RTF1 RTN1 RTN2 RUFY1 RUNX3 RXRA RYBP S100A11 S100A4 S100A6 S1PR1 S1PR4 SAMD1 SAMD14 SAMHD1 SART1 SASH3 SBF1 SBK1 SCAF11 SCP2 SDE2 SDHAF1 SDHAF2 SDHB SEC11A SEC22B SECTM1 SEL1L3 SELENON SELP SERF2 SERPINB6 SERPINE1 SERPINE2 SERPINI1 SF3A2 SF3A3 SH2D1A SH2D1B SH3BGRL SH3BGRL3 SH3BP5L SH3GL1 SHARPIN SHISA5 SHOC2 SIAE SIAH2 SIPA1 SIRT2 SKAP1 SKIC3 SLA SLA2 SLC25A1 SLC25A15 SLC25A37 SLC25A38 SLC25A39 SLC25A43 SLC35D2 SLC35D3 SLC35G1 SLC38A12 SLC39A3 SLC44A1 SLC44A2 SLC45A3 SLC50A1 SLC66A2 SLFN14 SLFN5 SMAP2 SMARCB1 SMARCC1 SMC5 SMCHD1 SMIM1 SMIM14 SMIM15 SMIM30 SMIM5 SMPD1 SMS SNAP29 SNCA SND1 SNPH SNRNP200 SNRNP70 SNRPB2 SNRPD2 SNRPE SNX18 SNX20 SNX6 SORT1 SOX12 SPDYC SPEN SPG21 SPI1 SPINT2 SPOCD1 SPTB SPTSSA SQSTM1 SRC SRP72 SRP9 SRRM2 SRSF2 SRSF9 SS18L2 SSBP3 SSR2 SSR3 SSRP1 ST7 STARD3NL STAT1 STK10 STK17B STK24 STK26 STOM STON2 STRAP STUB1 STX12 STX1A STXBP2 SUCLG2 SUPT16H SUPT4H1 SURF1 SUZ12 SVBP SWAP70 SWI5 SYNCRIP SYPL1 SYTL4 SZRD1 TACC3 TADA1 TADA3 TAF10 TAF11 TAF13 TAF15 TAL1 TALDO1 TANGO2 TASL TBC1D10C TBC1D13 TBC1D20 TBC1D9 TBCA TBX21 TBXA2R TC2N TCL1A TCTA TECPR2 TERF2IP TES TESC TESPA1 THAP11 THAP12 THBS1 THEMIS2 THRA THRAP3 THRB TIMM13 TIMM17B TIMM22 TIMP1 TIPE1 TIPE2 TIPRL TKT TLE5 TLNRD1 TLR5 TMA7 TMBIM6 TMC8 TMED2 TMEM11 TMEM115 TMEM129 TMEM140 TMEM158 TMEM160 TMEM164 TMEM219 TMEM258 TMEM39B TMEM40 TMEM60 TMEM69 TMEM70 TMEM91 TMOD1 TMSB10 TMUB1 TNFAIP2 TNFAIP8 TNFRSF1B TNIP1 TNIP2 TNK2 TNKS2 TNNC2 TNS1 TNS3 TOB2 TOMM20 TOMM22 TOMM70 TOX TPI1 TPM1 TPM2 TPM4 TPMT TPR TPRG1L TPST2 TPT1 TRADD TRAM1 TRANK1 TRAPPC3L TREML1 TRIAP1 TRIM13 TRIM14 TRIM21 TRIM22 TRIM44 TRIM58 TRPC4AP TSPAN2 TSPAN32 TSPAN33 TSPO TSPYL2 TSR3 TTC33 TTC38 TTC39B TUBA1B TUBA1C TUBA4A TUBB4B TUBB6 TUFM TUG1 TXNIP TXNL4B TYROBP TZMP1 UBA2 UBA7 UBAC1 UBALD2 UBB UBE2F UBE2M UBE2N UBE2Q1 UBE2Q2 UBE2R2 UBE2S UBE3B UBL3 UBL4A UBL5 UBLCP1 UBQLN2 UBXN11 UBXN2B UBXN6 UFC1 UFD1 UFL1 UFM1 UHMK1 UHRF2 UIMC1 UNC45A UQCR11 UQCRC1 UQCRC2 UQCRH UQCRHL USP1 USP10 USP22 USP24 USP39 UTP3 UTRN UXT VAMP8 VASH1 VCF1 VDAC1 VEGFB VEGFC VGLL4 VHL VMA22 VNN1 VPREB3 VPS26B VPS28 VPS35 VPS36 VPS37B VPS4B VPS51 VPS9D1 VSIG2 VWA8 WARS1 WAS WASF3 WASHC1 WDR44 WDR82 WDR83OS WIPI1 WNT11 WWC3 WWOX XCL2 XPNPEP1 XPOT XRN2 XTBD1 XYLT2 YBX3 YPEL3 YTHDF1 YWHAB YWHAE YWHAH ZAP70 ZBTB7A ZC3H12B ZC3H15 ZC3HAV1L ZCCHC17 ZCRB1 ZDHHC12 ZDHHC20 ZER1 ZFAND1 ZFAND2A ZFAND2B ZFP36L1 ZFP36L2 ZFR ZHX2 ZNF146 ZNF22 ZNF33B ZNF358 ZNF367 ZNF428 ZNF467 ZNF524 ZNF580 ZNF622 ZNF703 ZNF718 ZNF768 ZNF770 ZNF778 ZNF787 ZNRF2 ZRSR2 ZYX
